Paper: PMC11900869
Source: Rummagene, which extracts columns of genes from supplementary tables. Genes are given as human symbols even where the study used another organism, and not in the table's order.

Column: sciadv.adr3757.nxml-Table_1-Genes
Genes (41): A2ML1, ALPL, BMP8B, C1RL, CA4, CAPNS1, CD163, CDC25B, CELSR2, CNP, CYP2D6, FYN, FZD3, GDF15, GNLY, GPR35, GZMB, HSD3B7, INSL3, ITGAL, ITGAM, KLHL24, MAPK3, MAPT, MLKL, MMP24, MPL, MUC4, NMB, NOS3, NPPA, PRKCD, RRM1, SDR42E1, SIRPB1, TG, TNFRSF10A, TNFSF12, TNFSF13, TSPEAR, TUBB

Column: sciadv.adr3757_sm.pdf-2-Representative_Gene
Genes (9): CHLSN, CRHR1, INPP5A, KLF3, NKX2-2, NSF, PICK1, RUNX2, TP53

Column: sciadv.adr3757_sm.pdf-3-Unnamed_0
Genes (37): A2ML1, ALPL, BMP8B, C1RL, CA4, CAPNS1, CD163, CDC25B, CELSR2, CNP, CYP2D6, FZD3, GDF15, GNLY, GZMB, HSD3B7, INSL3, ITGAM, KLHL24, MAPK3, MAPT, MLKL, MMP24, MPL, MUC4, NMB, NOS3, NPPA, RRM1, SDR42E1, SIRPB1, TG, TNFRSF10A, TNFSF12, TNFSF13, TSPEAR, TUBB

Column: sciadv.adr3757_sm.pdf-4-FYN
Genes (25): A2M, ABHD12, ALDH5A1, CD302, CDC42BPB, CDK18, CHRNB1, CRHR1, CXCR6, GPR35, GRK4, GSTA4, HPD, ITGAL, KLHL6, LAMC1, MAP3K14, MAPK7, MLX, PLD1, PRKCD, PTPN13, RAMP3, ST3GAL4, THBD
